Gene lists read by software from the paper's tables and supplementary files (Rummagene). Names were converted to human gene symbols, whatever the organism studied; row order is not kept.

Genes (6): EEF1A1, HSPA1A, HSPA8, NPM1, PHB2, YBX1
Column: 12943_2024_2138_MOESM1_ESM.pdf-0-Unnamed_0

Paper: PMC11468019
